Paper: PMC9373052
Gene lists read by software from the paper's tables and supplementary files (Rummagene). Names were converted to human gene symbols, whatever the organism studied; row order is not kept.

Column: fonc-12-939790.nxml--Gene_symbol
Caption: CRC patients (P<0.05), including ABCD3, ABHD6, GAB1, MIER1, MYOCD, PDE8A, RPS6KA5, TPM1 and WDR78 (**Table 1**)  Information on circRNAs formed by nine parental genesABCD3ABHD6GAB1MIER1MYOCDPDE8ARPS6KA5TPM1WDR78
Genes (9): RPS6KA5, GAB1, TPM1, MIER1, MYOCD, ABCD3, ABHD6, PDE8A, DNAI4

Column: Table_1.xlsx-hyper_tumor_vs_normal-Unnamed_21
Caption: p-values<0.05, we found that 1405 significantly downregulated circRNAs in CRC by our microarray data. (**Table S1**)  Click here for additional data file
Genes (576): COG3, POLR2A, CNOT11, SMARCC1, SLC25A17, NLE1, GPR137B, BCL7A, VPS35, UBB, TROAP, SMIM19, SLF2, PTPRG, GLIS3, ZNF544, PNRC1, HSP90B1, INO80D, NCOR1, SLC4A7, ZNF512, CRY1, ATP6V0A1, OTUD7A, WTAP, SLC29A2, DAP3, RPL13, MACROH2A2, FSD1L, USP13, USP8, SEPHS1, DCUN1D4, VCAN, ADARB1, TASP1, THSD4, WDHD1, KRT8, COX8A, ANKRD44, PTPRK, ANAPC7, PDE1C, DARS2, KIF13B, IFNGR2, TPX2, CDCA8, MAP3K4, UGGT2, TDRD12, USP53, MCTP2, SMARCA2, LRRK2, HSPG2, ADGRV1, ITGB6, TM7SF3, PPP6R3, OTUD5, USP9X, SLC37A4, KBTBD2, ASRGL1, MFN2, ITGB4, LEPROTL1, PAK2, NETO2, NAV1, NARS1, SCMH1, MTHFD2L, S100A2, BICC1, HNRNPK, P2RX1, RUFY1, NUP160, TDP1, MYH9, CDS1, UBE3A, DDX31, ARID1A, AFF4, PRSS12, UBAP2L, ZBTB49, ATP10D, SKI, DONSON, SPG11, B3GLCT, PCBP3, LPP, VDAC2, KIF1B, RERE, DCAF13, GSR, RSF1, DIS3L2, SBNO1, SLC47A1, CHIC1, IRF2, UHRF1, ME1, MCM5, CDC27, MMS19, NOP56, CLASP1, PDE4D, CSPP1, SEC24A, CLTCL1, CCDC149, SNRPN, MLF2, GALNT17, RBMS2, ATRNL1, ANAPC5, FAM199X, PRKCB, MYO9A, HACE1, G3BP1, BRIP1, ARFIP1, CYC1, BAX, ARID1B, RBL2, H3C4, ATP5F1A, BRF2, LUC7L3, CCT3, GSTP1, SLC1A5, IRAG2, TULP4, MED13L, ZNF800, KIAA1549, MPHOSPH8, COX5A, COX4I1, IRAK1BP1, MAP3K11, DMAC2, RBM33, EXOC3, XKRX, AMFR, SCARB1, ZRANB1, METTL17, BRD9, CCL24, NAT14, AURKA, NES, GMDS, ZNF277, USP44, NME7, DIDO1, MARCKSL1, PHAF1, GABRE, SPOP, SLC49A4, MINDY3, CTNNB1, KDM5B, BLTP3A, REL, PLEKHG4B, RNF217, TMX1, RRP12, UTP6, RAB3IP, RPS8, TIPIN, CALR, CBLB, SLC26A7, CCSER2, RSRP1, VPS37B, ZNRF2, TFRC, KATNAL1, GOSR2, PTPN2, ARID4B, PTBP3, CHD9, FSIP1, HIPK2, ATF6, ATIC, MICAL2, EGLN3, LRRC61, NANS, EYA3, KDM7A, DUS2, PPP1R16B, HSF4, EVI5, RPL27, NDUFAF6, CNIH2, NCEH1, INTS6, EZH2, TUBA1C, IL15RA, RPS19, NDUFS3, SLC1A4, AFF1, ACACA, GSAP, KRT16, ARHGEF9, SCN8A, COG6, AHCY, NUP155, GLIS2, ENC1, ZFC3H1, ACTR3B, RHBDD1, PTK2, USP36, RNF144A, SATB2, NAXD, WDR59, AKAP10, TAF1, GGNBP2, CDHR3, TBCD, KDM3B, TTBK2, PDS5B, SEC61A1, STAT5A, CBS, WBP2NL, XRCC5, SANBR, TRIM11, ARL6IP1, EPHA3, CNIH3, EIF6, NUP98, MYRIP, IMMP1L, RFC4, ENO2, CAPRIN1, NAAA, ERBB2, PCCB, CEP295, ENPP1, TG, MBNL1, FBXO7, FIG4, TNFRSF19, TMTC2, MAF1, RPL34, PLXND1, OPA1, ATP5PO, ZC3H7A, BCKDHA, USO1, EML5, DHTKD1, ARHGAP21, CFLAR, PIKFYVE, ACACB, PELI2, SLC4A4, PDGFRA, KIF15, ADAMTS19, TET1, SRRM1, TMEM131L, IL4R, VPS35L, FBXL13, R3HCC1L, PIGB, SLC35F5, PAFAH1B2, LAMP1, DACH1, COX5B, SUSD1, MIER2, UBE4B, CSMD2, TRAPPC9, POC5, CEP83, DEPDC5, UQCRC2, URB1, RECQL4, RAPGEF2, SLMAP, MCUB, TLE3, RNF111, SPAG9, ANKRD27, ARMC8, GCN1, CFAP44, SLC30A6, RBM5, IBTK, IFT88, STIL, APRT, AOPEP, TLE4, CYB561A3, SERPINB5, ZNF474, SAP130, RPS4X, ZNF362, SLC19A2, CATSPERD, ACTG1, SLC39A8, GAS2, FAM13B, MCM2, SPSB1, PLEKHG1, VIRMA, SPG7, ADSL, INTS6L, SULF2, THUMPD3, ATP1A1, FGFBP1, AP1S2, LDHB, WNK1, OGFOD1, KMT5A, CDH13, DYM, HAT1, ZFR, NMRAL1, NOX4, YES1, CDK13, DHDDS, ZNF573, NSD1, TGFBRAP1, GARIN1A, SETD2, ASPHD1, TMEM39B, RHOBTB3, HYCC1, SPIRE1, NUP153, HSPB6, PIK3C3, POLR2E, HDAC6, SDC2, LGALS3BP, AP3B1, PTPRM, PGD, YIF1A, SYTL5, TMEM39A, RPL35A, TGIF2, PBLD, ZFHX3, HAUS6, ZNF423, ZDHHC4, UCK2, YBX1, FAU, GLT1D1, PCNX2, GTF3C1, SH3RF3, POLR2G, FTL, ARB2A, LRCH3, MTREX, AIG1, EVA1C, DCAF6, PFKFB4, ARFGAP2, RAVER2, PI4K2B, GPBP1L1, TUBGCP4, GPI, RIF1, DROSHA, CDC14A, AKAP8, UGGT1, LAPTM4A, PGLS, WDR7, RBM25, DENND2A, TMEFF1, CNP, SUPV3L1, CRIP1, ADGRL1, RNF19B, FKBP1A, MTNAP1, MED1, ZDHHC3, BIVM, CNOT1, USP34, MORC3, PIAS2, ATAD2B, SPATA13, SLC39A6, TGFBR3, C19orf47, SUZ12, SEMA6A, TMLHE, FARP1, HBG1, LRP6, NFX1, PCSK5, APPBP2, FN3KRP, TIMP3, CLSTN3, PPP1R21, CCDC180, ZCCHC17, GRN, TFCP2, CCND1, NALF1, RPL36, LRP5, SYMPK, ELP2, PWP2, RABL2B, MGA, NSMCE4A, PTGES3, FAM178B, NDUFA12, IMPACT, AHSA1, BBS9, EIF3I, ABL1, CDC14B, TMEM135, TBC1D1, C9orf85, CMPK1, FAM107B, PDLIM1, ADAMTS6, MIGA1, FBXL17, UAP1, NUP214, PRDX3, FASTKD1, MTPAP, LRBA, EXTL3, VWA8, FANCD2, ATRIP, FAM216A, TMEM184B, RMC1, SMAD6, EFCAB13, MT1E, PARP8, ZXDC, WDR62, SLC25A43, NVL, TTLL5, XPR1, ATG7, NCOA1, FBL, MLEC, EZH1, NOLC1, MCF2L2, AXIN2, TADA2A, SACM1L, ZNF346, ICAM1, LAPTM4B, MAPK14, SELENOI, LPAR3, KIAA0319, FAM193B, TNPO3, DHRSX, CDC16, STAM, ST6GALNAC3, ASCC3, TRIM71, TRMT2B, IARS1, GNE, NSDHL, GLCE, AKR1A1, MRC2, MT2A, MAP3K5, CHAF1A, ZYG11B, MARCHF6, MFSD12, IQCK, ATRN

Column: Table_1.xlsx-hypo_tumor_vs_normal-Unnamed_21
Caption: p-values<0.05, we found that 1405 significantly downregulated circRNAs in CRC by our microarray data. (**Table S1**)  Click here for additional data file
Genes (1330): ZFR, NELL2, CYRIB, SRPK2, ARPP21, UTP20, DEMA1, RRN3, LPIN1, UTRN, ANKRD30B, PCNX2, TRAM1, CMSS1, PUM1, TM9SF4, MTSS1, FAM20B, CCDC148, TBC1D31, FNTA, RABEP1, ZSWIM4, S100A6, ANKRD12, INTS8, MTMR3, PLEKHB2, FBLN1, HTT, KIF15, ELP1, CMC1, TENT5B, PGM2L1, CHD9, SMC4, UTP14A, PPP1R36, MCM8, PSMB7, MAPDA, NEDD1, PPL, ABCB7, BCKDHB, ELMO1, GOLIM4, NR6A1, EYA3, STXBP4, ARAP2, RAB2A, SLC2A9, SYT6, TRAPPC10, THOC2, ATM, NLGN4X, KATNAL1, PDCD11, UBE2Q2, NUP205, BTRC, COL11A1, OGDH, FAM216A, PRB4, ATXN3, ALDH1A2, ZMYM4, DOCK4, ZRANB1, ARHGEF26, SUMO3, MRNIP, REV3L, NCOA7, EHD2, GALNT17, CRYM, MARK3, USP32, NAPG, ZNF880, NPEPPS, MORC3, BABAM2, ZFAND3, MYOCD, WSB1, LPP, ADAMTS16, ANO2, NR2C2, CEP290, KLHDC10, CPXM2, METAP2, FHIP2A, TMEM181, ZNF544, FBN3, UHRF2, ANKRD42, ARMC2, COBLL1, CENPH, ANKS6, TOMM70, ZNF169, PAPOLA, EEF1B2, ZNF521, FRMD4A, OMA1, MON2, UNC13A, DRAM1, NCSTN, SLF1, NLGN3, ZNF382, DCLRE1B, EXOC6B, SASS6, LTBP3, NXPE3, UVRAG, PDE8A, KMT5B, TBL1XR1, TRIM33, NKIRAS2, CEP170, BIVM, MYCBP2, TTLL4, CNOT6, NUP85, ELOVL5, LARP4, PRKCB, MLLT3, ENO1, GALNT18, ARMH3, TAF4B, C5, PIGU, CEP128, CNOT10, TBPL1, OXR1, RIN3, CTSV, BLM, MSH2, MCTP2, MFSD2A, ABRAXAS1, DLEU7, ZNF236, CTNNAL1, CPEB3, RYK, USP46, IRAG2, BRWD3, ARNT2, PRIMPOL, S100PBP, DROSHA, FGD4, GPC6, ACOXL, SLC25A32, HAT1, MKLN1, PPME1, ERCC6L2, BMPER, LMO7, NAA15, VPS50, MYL6, GSAP, HTRA1, CFAP299, CNN1, CCNT1, CAB39, AFF2, ATF1, ATAD5, PIK3C3, PIP4P2, AP1B1, LRRC37B, TBC1D23, TRMT1L, NUP160, MEMO1, OPA1, NOTCH2, CSNK1G3, ANXA8, SOS2, AKAP7, DIAPH3, POFUT3, ARHGAP10, SMYD3, CCDC88A, SLFN12L, GLCCI1, SLC35A3, NBR1, ST3GAL3, USP36, TSG101, MINAR1, POLR3C, FANCA, DNAI4, BRD1, EGLN3, FARP1, RIMS2, SYNRG, SF3B3, VPS33B, ZC3H12C, PARG, ITGB8, RACK1, GABPB1, RAD51, ZDHHC14, BBX, AASS, MIMS1, DCAF5, FGFR1, GK, POLI, ABHD6, DLC1, SLC9C1, LATS2, NAA16, EHMT1, SEC24A, USP9X, DHX37, EVI5, PPM1D, PTPN9, FNDC3B, PCOLCE, AURKA, GOLM2, STAU2, SLC43A2, IDE, CDK6, GPATCH2L, NEK4, ETFDH, CACUL1, WWOX, DLGAP5, XKR6, WDFY2, OCIAD1, NUP35, RAD51B, INTS3, COPS7B, PATJ, RFC5, FAM111A, GNAZ, SATB2, SLC37A3, RAB40A, HYCC2, RSPO3, STPG4, PPP2R3C, FCHSD2, RC3H2, ELOC, KREMEN1, BARD1, MID1, TTC28, RNF149, PTBP2, CECR2, PDS5B, PRDM4, FCHO2, RBM26, PNN, ARHGEF10, DDX39A, CSTF3, POLR3G, HPS5, DYNC1LI1, VN1R1, ZNF559, PDSS1, TBC1D1, FAT3, OGT, ABHD17C, PRELID2, C1R, HELQ, ATRX, FANCI, HSPBAP1, EED, USP45, NPAS2, ANKRD28, HADHB, IKZF1, UGDH, MOK, CEP135, RNF2, EEFSEC, AGBL3, ATP11C, EXT1, IFI6, ELF2, CREBBP, INO80, FBXO9, ATP10A, SPRED2, METTL8, GGNBP2, TEAD1, SLC25A33, RPRD1B, TCFL5, AFF3, EIF2AK3, LSM14A, TFEC, VAV2, ST7L, NRXN3, MYLK, TRIM24, FLVCR2, BLOC1S5, SNTG2, MTMR12, ATAD2, PDK3, TBX5, LDLRAD3, CAPRIN2, C1GALT1, TUSC3, LRP6, FMN1, DOCK10, PRIM2, CDS2, TPTE, SP100, RBM44, MESD, MVB12B, SERAC1, PTPRG, USP25, CTCF, CD93, UTP25, LYN, CCDC66, TRAPPC8, UGGT1, SCAF11, BOLA2, TMEM40, GMPS, CRBN, CPAP, ORC3, XRCC5, FLACC1, SNRK, RUNX1T1, ZYG11A, RIMS1, TNPO1, UBAP2, TNC, POLN, FBXO31, TAX1BP1, FXR1, TRIP12, MAP3K13, YPEL5, FBXL20, SLAMF6, UBR1, MTCL1, SPATA7, BRCA1, RAD23B, MAGI1, CCNT2, FAM107B, CLIP1, PLPP1, ZC3HAV1, ESPL1, RALBP1, SLF2, PHACTR4, SDCCAG8, GMCL1, ALKBH5, CUX1, ARHGAP17, ABCD3, MTCH2, UBXN2A, SLC1A4, PARP16, ZNF148, CENPU, TXNDC11, CDKL5, TERT, CEP70, NAA38, TSGA10, PPP2R1B, SNX5, CSE1L, ZFAND6, IKZF2, STT3A, SPOCK1, SHC3, ING5, HSPA4, ANKS1A, PEX6, NAPB, SESTD1, VRK1, LAMB1, ACTN4, RNF214, NFIX, PEAK1, TIMM9, UBR7, JADE1, NAV3, HNRNPAB, NEIL3, SETBP1, ATP7A, BBS9, NFYC, CDC73, GRB14, ZDHHC17, REPS1, RSF1, PTPN11, AK6, MYSM1, PHF12, KIFAP3, MTG1, CORO2B, AGTPBP1, RAB6A, ITFG1, SP4, MDM2, ADAM17, MICALL1, MEIOB, DYNLL1, KIAA1549L, SMN1, AGK, STAG1, STAMBP, PCLAF, MGAT5, KLHL20, SNX29, CDK8, PRRG1, ARHGEF28, HUWE1, RFX8, ZFY, RBL2, DNAAF9, TACR3, NR3C2, FMN2, TTLL5, ERBIN, KATNA1, GAB3, AKIRIN1, MTHFD2L, CSNK2A2, PDE4DIP, ABHD17B, KIF2C, DCUN1D4, RNF13, AKR1C3, SLC17A5, NAA20, KIF16B, CHD1L, FGF12, NKTR, SPECC1L, DZIP3, PHC1, TOPBP1, IRF4, RELB, PTPN13, TGFBRAP1, RBM43, OSBPL1A, TENM3, SPTLC2, DYNLL2, UBR4, RNF38, ANKRD1, SGMS1, BAGE4, FBXL4, TRPC4AP, GDAP2, APLF, UBE2S, SULT2B1, BRWD1, TTC7A, CADM4, CRLF3, TDRD3, ASPH, COX7C, TSN, CCDC47, HACD2, MCRS1, JAK2, KNTC1, OXNAD1, POLE, PARP8, TMEM41B, LRRFIP2, CBFB, MYH10, CEP57, ZRANB3, TRNT1, CHN1, SCUBE2, ATXN2, HDAC4, MAP2K5, MPND, DOCK11, ZNF160, ETV6, GAL, PLCE1, TPST1, DYRK1A, JPH1, AAR2, TGFBR3, MTUS1, HIVEP3, RPS6KA5, CREB5, AGFG1, MCF2L2, FAM13B, SMC6, FAT4, UBA2, LIG3, GTF3C5, CDIN1, AKT3, RRP1B, DTNB, NTRK3, ULK2, EHBP1, NHSL1, DNMT3B, FANCC, ZFPM2, ECPAS, UCK2, SGPL1, MTPN, TBC1D22A, KIF23, IGSF11, SAMD4A, UBP1, TRAPPC11, PARN, TTC33, NT5C3A, KMT2D, MAP3K1, TTBK2, TYW1, CCDC7, ZNF277, TRIM37, DYNLRB1, TEX2, VIPAS39, ALDH7A1, GTF2H2C_2, KIF18A, PKN3, CETN2, MX1, SLC27A6, R3HDM1, ZMYND8, DCP2, SNRPN, VCAN, TICRR, LYPD6, RNF220, GRK3, HOMER1, DYM, METTL16, OSGEPL1, GALK2, GOLGA4, TNKS2, MAP4K5, POLA1, TANC1, PPFIA1, RAP1GDS1, MBOAT2, KCNQ5, INTS4, UQCRC2, CDK13, URI1, INTS12, AHCTF1, MIX23, KIF1B, RMDN2, AHI1, TJP1, RANBP1, RTN1, SNED1, NEK3, SYNE1, CTBP2, DNAJC16, TTC39C, NQO2, PDHX, HDGFL3, MATR3, GNA14, HIPK1, TADA2A, CEP112, FZD3, PALS1, SMURF2, PTPRK, ASAP1, ZNF577, UBE2D2, TRIO, MBTD1, KIF4A, AGAP1, EXOSC1, NUP153, WDR20, MYPN, CNST, CDC42SE2, MTF1, VASH1, CAP2, SMARCA4, FBXO42, TTC19, LATS1, KIF14, NALF1, KIF5B, PRDM10, ZNF418, FBXO11, BCORL1, SCAF8, ADD3, PPA2, SNX25, COL25A1, ATP2B4, CPT1A, ETV5, DNAH5, CD226, TXNRD3, AP4M1, HNRNPA1L2, PTGR2, ECHDC3, SMAD5, SNX2, RACGAP1, TFG, TLE4, WDR31, RAB23, KPNB1, PKNOX1, BIRC2, TECPR2, SLC2A13, GRB10, PSMC6, OPN3, ARID4A, ZFYVE26, PDLIM5, THSD1, PDE7B, NNT, FLNA, RNF169, CEP350, ATXN10, STK3, SP3, SCUBE3, TULP2, UBQLN4, ESCO1, MRPL24, MAGI2, RIMKLB, HSP90AB1, CD80, SHANK2, METTL9, VPS11, YPEL1, NDUFA8, ZNF514, ZMYND11, PLEKHA4, EVC2, RNF135, SLC45A4, NKAP, BNC2, ZNF484, ATXN7, ARHGAP24, DENND1A, CEP43, CPNE3, SECISBP2, NUFIP1, TUT7, TUBGCP3, ARHGAP32, FAM228B, GLI3, RPS6KC1, ARHGAP6, CAND1, FKBP15, UBR2, TAF1B, PHF21A, ACACA, CAMSAP2, IPO11, SLC22A3, IFT81, MCU, SLC30A6, NUP107, FAF1, MOB1B, CEP57L1, GCNA, HACE1, ANKAR, ODF2, PKN2, METTL15, USP48, HECTD4, MTRES1, SUCO, GDI2, ADAMTS6, AHNAK, G6PD, SEC23B, TPRG1L, PSME3, ARFGEF1, COA8, SDHAF2, CCDC18, RNF19B, USP34, RUVBL1, ETFA, HSD17B12, PDPR, CCDC77, MIER1, NOP58, GULP1, ADAM28, IFT46, NID1, MLLT1, ARSK, ARHGAP1, MIS18BP1, UMAD1, RERE, PCNX1, NUP54, DIP2C, SHPRH, L2HGDH, PTAR1, GAS2L3, PLCG2, SPATA6, GABPA, EVA1A, ERICH1, ANK1, ANKRD26, STON1-GTF2A1L, ZNF608, PSMG2, CAMLG, EPS15, KDM8, KSR1, STAC3, THADA, TRHDE, TRAPPC9, ZFAND4, AGGF1, MND1, ZZZ3, RNF4, DST, THSD4, IQCH, SBF2, DHX29, KAZN, CHMP4A, PGAP1, PARD3, DENND2B, LIFR, PHIP, SFPQ, TRPM7, PUS7, IPCEF1, USP10, GLB1, KIDINS220, PTTG1, CTTNBP2, ATPAF2, APBB2, KDSR, TMCC1, CSGALNACT1, PI4KA, BTBD7, HPRT1, PCGF6, PARD3B, TAOK1, PHLDB2, PLCL2, RILPL2, MYL9, EMC2, CSRP1, ZNF77, EIF2S3, GAPVD1, CDK17, STXBP1, ANXA6, TSNAX, HSPG2, PARL, CLOCK, PHF3, FSD1L, TULP3, FKBP5, BRAF, DCAF17, CGNL1, FNBP1, SEPTIN10, ARHGAP12, BICC1, TMEM154, SKA3, MYH9, PRPS2, VPS53, ZBTB20, PKD2, WDR44, GLT1D1, SNCAIP, BCAT1, PITPNA, PICALM, FBN1, LARGE1, SLFN5, NSF, SEC24B, PAN3, USP33, C2orf76, RARS1, LTAP1, RBM25, PLEKHM3, ZFAT, MAP3K4, SLK, SLC25A30, RABGEF1, ZNF532, ROR2, NOCT, GPRC5B, RABGAP1, PRDX3, ERN1, APBB1IP, SDF2L1, EIF4ENIF1, ZNF569, FHIT, EIF4G3, ACACB, ARFGEF3, PIP4K2A, CLASP1, BPTF, DDX17, MID2, TPM1, RBBP5, TMEM220, ANKS1B, KCMF1, ZEB1, STX6, SRBD1, LCOR, WDR33, CWC27, TSNARE1, SLC8A1, HECTD2, PRKCE, ANKFY1, PRDM5, GAB1, RASSF8, TTC13, NUP42, INPP4B, ATP2B1, PPP1R12B, KIAA1328, ATXN7L1, QSER1, LMBRD2, TEX9, SNX6, SYN3, CEP295, DNAH14, HIF1A, NPHP1, FRAS1, BICD1, CCDC125, P4HA3, FOXP1, POLR1E, USP1, AP3B2, USP37, BEND6, TEX10, LRBA, GNA12, NRF1, MCM6, MRPL2, AQR, RIPK1, CCDC169, TAF1D, BRAP, DDI2, ANKRD13C, OPTN, MYBPC3, PPP2R3A, KCTD8, TLE1, KDM4C, GFPT2, KRT15, BIRC6, OXSR1, UBE2Z, MIMS2, CEP85, ARHGAP15, PSMD14, ABL2, SRGN, ZNF85, HIVEP1, PRR11, PRR14L, SETD5, MIGA1, CEP89, COMMD1, AOPEP, PAPSS1, HERC5, SCARB1, RCSD1, HTR7, TNRC6A, HYCC1, IPO7, PDCD6IP, TLR1, MAGI3, CACNA1A, RNF138, CCDC102A, LIN28A, LCORL, SCRG1, PDS5A, NUDT5, NPAS3, HMG20A, GRHL2, ORC2, TPTE2, EIF3I, EBF1, AXDND1, YEATS2, SFMBT2, ALDH9A1, SAMM50, DCAF6, TCAIM, TMX4, TMEM65, FSIP1, NR4A3, MANBA, PCNT, ATG3, DKC1, SEMA4D, EMILIN2, LTBP1, PITPNB, CHD2, ATF7IP2, KIAA1586, KMT2C, CFAP45, STX17, ITGB1BP2, CCDC126, POLB, RHBDD1, HSF2BP, PRUNE1, ERGIC1, PSMF1, CPEB1, ZFX, DGKI, ANK2, CLSPN, KLHL24, DNAAF11, RSRC2, FBXO43, WARS2, PTPRC, ODR4, LAMC1, NARS2, BACH1, U2AF2, WDR7, ZSWIM6, FBXW8, MRPS2, NFIC, FAT1, ADK, CWF19L2, AUTS2, TUBG1, NCAPD3, WSCD1, USP14, SDC2, PDZD2, NDE1, MTMR9, RNF217, DYNC2I1, DENND5A, NAGLU, LHFPL2, TCEA1, TMEM132D, KIF20B, HIP1R, CCDC40, QRICH2, SLC39A11, CCAR1, TCP11L1, EXO5, RIC8B, EPHB1, CDCA7, FAM227A, CCDC150, EIF4A2, RBM19, CLASP2, HDAC9, UBR3, ST8SIA6, MAPK9, PASK, SOCS7, EIF5B, VEGFC, ACBD6, SHTN1, XRCC3, NPAT, MSANTD3, SPATS2, SMOC1, CEP192, HOOK3, POLQ, ZNF250, KATNBL1, KCNJ6, ASCC3, JAZF1, NAB1, PRKD3, LPGAT1, CEP162, ZNF519, AAK1, EXOC2, TMEM245, TMEM209, FAM53B, RPUSD2, STX5, CENPO, HP1BP3, UBE2F, BAZ1A, KCNMA1, UBQLN1, RUNX2, BMPR1A, EIF2AK2, SFI1, LZIC, SENP6, NUP98, DTNBP1, CLNS1A, PDE5A, MCTP1, CSF2RA, DNAAF4, SMG1, SPRED1, RICTOR, KLHL3, CORO1C, MAP3K6, EXOSC9, DNAJB12, PHKB, TCTN1, AKAP10, DENND2A, RFX7, NCOR1, PRKAR2B, UBR5, SSH1, MTA3, GNG4, ATP6V1H, MIB1, NAP1L4, CXCR4, PHTF1, BRD10, SLC44A1, FSCN1, SNX27, VPS13B, AP1S3, NR3C1, PHEX, CSPP1, NDUFV2, HNRNPLL, KTN1, PRUNE2, ERCC5, ATG7, CENPC, PARP12, ATP6V0A1, MTARC2, ZBTB24, AAGAB, TIMMDC1, NFX1, BRINP1, PRRX1, CDKL3, TANGO6, SEMA3C, ARID1B, KIAA0930, DENND5B, E2F6, CARD8, TRRAP, GOT2, PRDM2, EPB41, PTGR1, N4BP2L2, WWC3, TLK1, NEMF, PDCD1LG2
